Source: Rummagene, which extracts columns of genes from supplementary tables. Genes are given as human symbols even where the study used another organism, and not in the table's order.

Genes (5): DMP1, FGF23, GAPDH, MEPE, PHEX
Column: 40104_2021_610_MOESM1_ESM.doc-1-Gene
Caption: levels are all expressed on an as-fed basis and are presented in Supplementary Table **S1**  Additional file 1: Supplementary Table S1. Composition and nutrient levels of the experimental diets for broilers a (as-fed basis). Supplementary Table S2. Primer sequences for RT-qPCR amplification a

Paper: PMC8359065
